Source: Rummagene, which extracts columns of genes from supplementary tables. Genes are given as human symbols even where the study used another organism, and not in the table's order.

Genes (10): RANBP2, EGLN2, PCNT, ZC3H3, ZBTB12, SLC12A2, FMN2, EIF3J, HLA-DQA2, RYR1
Column: DelpireMCS001289.nxml--Gene
Caption: factors such as population frequency, effect on amino acid coding, segregation, and predicted pathogenicity (**Table 1**)  Total list of variantsSLC12A2FMN2PCNTRYR1ZC3H3EGLN2EIF3JHLA-DQA2LOC100507547RAB4B-EGLN2RANBP2ZBTB12

Paper: PMC5111002
